Paper: PMC10703419 (part 1 of 2)
Source: Rummagene, which extracts columns of genes from supplementary tables. Genes are given as human symbols even where the study used another organism, and not in the table's order.

Column: pgen.1010777.s014.xlsx-disease_links-gene
Caption: cushion genes and either human congenital heart disorders or cardiac defects in mouse knockouts (**S5 Table**)  Top 100 DEGs in the valve cluster linked to cardiovascular phenotypes in human patients and in mouse mutants.Dark yellow suggests an arterial valve phenotype, lighter yellow reflects a cardiovascular phenotype.(XLSX)  Click here for additional data file
Genes (99): ACTB ACTG1 AMOTL1 APOE BASP1 BGN C12orf57 C7 CALD1 CLU COL1A1 COL1A2 COL3A1 COL5A1 COL6A2 COL6A3 CRABP2 CXCL12 DAP EFNB2 EGR1 EHD2 ELN EMILIN1 ENAH ENC1 ERBB3 FBLN1 FBLN2 FBLN5 FBN1 FKBP10 FLNA FLRT2 FMOD FOS FOSB FSTL1 GPC3 ID1 ID2 ID4 IGFBP4 IGFBP7 INHBA ISG15 JUNB LEFTY2 LGALS1 LIMCH1 LMCD1 LTBP4 MAF MAGED1 MFAP4 MGP MICAL1 MIS18A MMP2 MXRA8 MYH10 NICOL1 NRP2 OGN OLFML3 PCOLCE PDLIM3 PDLIM7 PENK PKDCC PLAC9 PLAT PLD3 PLK2 PRAF2 PRRX1 PTGIS PTN RAB34 RBP1 RCN2 RHOC S100A10 S100A11 SEMA3D SFRP1 SLN SOX4 SPARC SRPX STX10 SYNPO TGFBI THBS1 TIMP1 TRIP6 TUBA1A TWIST1 ZNF423

Column: pgen.1010777.s010.xlsx-in-gene
Caption: The top 30 DEGs in the combined C**S1**  DEGs in the combined CS16/19 myocardial cluster.Genes are ordered from highest (most differentially expressed) to lowest.(XLSX)  Click here for additional data file
Genes (1234): ABCA1 ABCB10 ABHD5 ACAP2 ACLY ACSL3 ACTB ACTC1 ACTG1 ACTG2 ACTN1 ACTN2 ACYP2 ADAR ADARB1 ADAT1 ADD1 ADIPOR1 ADISSP ADPRHL1 AEBP1 AFAP1 AFF4 AGL AHCYL1 AHSA1 AHSP AKAP19 AKAP6 AKIRIN1 ALAD ALAS2 ALDH18A1 ALKBH5 ALPK2 AMFR AMOTL1 ANGPTL2 ANK1 ANKIB1 ANKRD1 ANKRD12 ANP32B ANTKMT ANXA2 ANXA3 ANXA5 AP1M1 AP2B1 AP3B1 APCDD1 APH1A APLNR APOBEC3C APOE AR ARF6 ARGLU1 ARHGAP28 ARHGEF12 ARHGEF40 ARID3A ARID4B ARIH2 ARK2N ARL4A ARPC5 ARVCF ASH2L ASIC4 ASPN ATF4 ATG13 ATG14 ATOSB ATP1A1 ATP1B1 ATP5F1A ATP5F1B ATP5MC1 ATP5MC2 ATP5MC3 ATP5MK ATP5PD ATP5PF ATP6V1A ATXN1 B4GALT1 B4GALT3 BACH1 BAG5 BAMBI BANP BASP1 BAX BAZ2A BCAP31 BCL10 BCL11A BCL2L1 BCL6B BEND6 BEX1 BICC1 BIN1 BIRC2 BLOC1S4 BLVRB BMF BMP4 BMP5 BMP7 BMPR2 BNIP3 BNIP3L BOD1L1 BPGM BRAF BRAP BRD4 BROX BSDC1 BTG1 BTG2 BZW2 C11orf96 C12orf57 C14orf119 C1QTNF1 C1RL C1orf21 C2orf69 C6orf120 C6orf62 C7 C9orf78 CAB39 CALD1 CALM1 CALM2 CAMLG CANT1 CAP2 CAPN2 CAPRIN1 CASZ1 CAT CAVIN2 CBFA2T2 CBX5 CBX6 CCDC141 CCDC25 CCDC71L CCDC80 CCDC88A CCM2 CCND3 CCNDBP1 CCT7 CD200 CD248 CD2BP2 CD55 CD59 CDC37 CDC42EP4 CDCA5 CDH11 CDH2 CDH5 CDK2AP1 CDKAL1 CDKN2AIP CEBPG CEBPZ CEP350 CEP68 CFAP36 CGGBP1 CHCHD1 CHCHD10 CHD1L CHD8 CHLSN CHMP7 CHP1 CHST11 CHTOP CHURC1 CIB1 CITED2 CIZ1 CKAP4 CKM CKMT2 CLASP2 CLDN5 CLIP3 CLMP CLTA CLTC CLU CMPK1 CNBP CNN2 CNOT1 CNOT4 CNOT6 COL14A1 COL1A1 COL1A2 COL21A1 COL3A1 COL4A1 COL4A2 COL5A1 COL6A1 COL6A2 COL6A3 COL6A6 COL9A3 COLEC12 COPA COPE COPS5 COPS6 COPZ2 CORIN CORO1C COX4I1 COX5A COX6A2 COX6B1 COX7A1 COX7B COX7C COX8A COXFA4 CPE CPNE1 CPVL CRABP2 CREB1 CREB3L2 CREBBP CREG1 CRIM1 CRIP2 CRKL CRYAB CSGALNACT2 CSNK2A2 CSRNP2 CSRP3 CSTF2T CTBP2 CTDSP2 CTDSPL CTNNAL1 CTNNBL1 CTSB CTSD CTSE CTSK CTSZ CUL4B CUL5 CXCL12 CYC1 CYCS CZIB DAB2 DAP DAPK1 DCAF12 DCAF7 DCAF8 DCLK1 DCTN5 DDI2 DDOST DDX17 DDX23 DDX3X DDX42 DDX5 DDX54 DDX6 DEDD2 DENND2D DGCR6L DLST DMTN DNAJA1 DNAJB1 DNAJC9 DNTTIP2 DPY19L3 DRAM1 DRG1 DSP DTD1 DUS1L DYNC1LI1 DYNC2H1 DYNLL2 DYRK3 DZIP1 E2F4 EDF1 EDIL3 EEF1A2 EFNA5 EFNB2 EGR1 EHBP1L1 EHD1 EHD2 EIF1 EIF2AK1 EIF3M EIF4G1 EIF5 ELK1 ELK3 ELL2 ELN EMILIN1 EMP3 ENAH ENC1 ENDOD1 ENO1 ENO3 ENSA ENTREP1 EP300 EPAS1 EPB41 EPB42 EPHA7 EPRS1 ERBB3 ERCC6L2 ERGIC2 ERGIC3 ERMAP ESAM ESPN EVI5 EXT1 FABP3 FAM114A1 FAM117A FAM162A FAM174C FAM184A FAM20B FAT4 FAXDC2 FBH1 FBLN1 FBLN2 FBLN5 FBN1 FBRS FBXL3 FBXO22 FBXO45 FBXW2 FECH FGF12 FGF13 FGFR1 FHL1 FHL2 FILIP1L FKBP10 FKBP8 FLNA FLRT2 FMNL2 FMNL3 FMOD FNBP1L FNDC3A FOS FOSB FOXN2 FOXO3 FOXO4 FOXP4 FRMD3 FRMD4A FRYL FSCN1 FSTL1 FTH1 FTL FTSJ3 FUBP3 FUNDC2 FURIN FUT8 FXR2 G6PD GADD45A GADD45GIP1 GAK GALNT1 GALNT10 GAPDH GAPVD1 GATA1 GATA2 GATA3 GATA5 GATA6 GATAD1 GATAD2A GCLC GCLM GCN1 GDF15 GDF6 GFI1B GID8 GIGYF2 GLIPR2 GLRX5 GLUL GNAI3 GNAQ GNB2 GNG2 GOLGA3 GOLGA5 GOT1 GPATCH2L GPBP1 GPC3 GPC6 GPI GRB2 GRPEL2 GSK3B GSPT1 GSTO1 GSTP1 GTF2A1 GTF2F1 GUK1 GULP1 GYPA GYPC H1-0 H2AC20 H2AC6 H2AJ H3-3B H3C10 H4C9 HAGH HAND2 HAPLN1 HAS2 HBA1 HBA2 HBB HBG2 HBM HBQ1 HBZ HDAC2 HDAC5 HDGF HDGFL2 HDGFL3 HEMGN HERC1 HES4 HIPK1 HMBS HMGN1 HMOX1 HNRNPH3 HOMER3 HP1BP3 HSP90AA1 HSP90AB1 HSPB1 HSPB3 HSPB7 HSPH1 HTRA1 HUWE1 ICE1 ID1 ID2 ID4 IDH2 IDS IER2 IGFBP4 IGFBP7 IGLON5 IL11RA IL6ST ILF2 INHBA INKA1 INPPL1 IP6K2 IQGAP2 IRS1 IRX4 ISCA1 ISCU ISG15 ISLR ITGA1 ITGA9 ITGB1BP2 ITGB5 ITM2B ITM2C ITPKB JAK1 JARID2 JOSD1 JUN JUNB JUND KAT2B KAT6A KCTD20 KIAA0232 KIAA1217 KIFAP3 KIRREL1 KLF1 KLF3 KLHL12 KMT2C KMT2E KPNA6 KRT10 KRT18 KTN1 LAMB1 LAPTM4B LAPTM5 LARP1 LARP6 LDB3 LDHA LDHB LEFTY2 LEPROT LGALS1 LGALS3 LIMCH1 LIMS1 LITAF LMCD1 LMO2 LMOD2 LOX LOXL1 LOXL2 LPL LRATD2 LRCH3 LRMDA LRP10 LRRC10 LRRC17 LRRC32 LRRC4B LTBP4 LTN1 LUC7L LXN LYL1 LYRM7 MACO1 MAF MAFG MAGED1 MAGED2 MAP1A MAP1B MAP1LC3B MAP3K1 MAP3K20 MAP3K3 MAP4K5 MAPK1IP1L MAPKAPK2 MARCKSL1 MARK3 MASP1 MAST2 MB MBNL1 MBNL3 MCU MDFI MDH1 MECOM MECP2 MED13 MED13L MED21 METTL16 MFAP2 MFAP3L MFAP4 MFN1 MGAT3 MGMT MGP MICAL1 MICAL2 MID1IP1 MIEF1 MIMS2 MIS18A MITF MKNK2 MKRN1 MLF1 MMGT1 MMP14 MMP15 MMP16 MMP2 MOB1B MOB2 MORC3 MORF4L2 MPHOSPH8 MPP1 MRC2 MRPS18C MSN MT-ATP6 MT-CO1 MT-CO2 MT-CO3 MT-CYB MT-ND1 MT-ND2 MT-ND3 MT-ND4 MT-ND4L MT-ND5 MT-ND6 MT1E MT1F MT1G MT1H MT2A MT3 MTHFD2 MTMR12 MTPN MTRFR MTURN MTUS2 MXI1 MXRA5 MXRA8 MYADM MYBPC3 MYCBP2 MYH10 MYH7 MYH7B MYL2 MYL3 MYL4 MYL7 MYL9 MYLIP MYLK3 MYO1D MYOM1 MYOZ2 MYRF NAA30 NARF NATD1 NAV1 NBAS NCOA1 NCOA4 NDRG1 NDUFS6 NEBL NEDD4L NELFA NET1 NEXN NFAT5 NFATC2 NFE2 NFIC NFIX NHERF1 NICOL1 NKX2-5 NMT2 NOTCH1 NOTCH3 NPL NPLOC4 NPPA NPPB NPRL3 NQO2 NR1H2 NR2F2 NRBP1 NRDC NREP NRP2 NRXN1 NSG1 NSMCE2 NT5C NT5DC2 NTRK2 NTS NUAK1 NUDCD2 NUP50 OAZ1 OGN OLFML3 OPTN ORAI2 ORMDL3 OSBP2 OSBPL10 OTULIN OXSR1 P3H3 P4HB PA2G4 PABPC1 PAK1 PANK2 PBX1 PCNP PCNT PCOLCE PDCD6IP PDE3A PDGFRA PDGFRB PDIA3 PDIA4 PDIK1L PDK1 PDLIM1 PDLIM3 PDLIM5 PDLIM7 PDXK PECAM1 PEF1 PELI2 PENK PERP PEX26 PF4 PFDN2 PFKP PGD PGLS PGM1 PHF21A PHF3 PHF6 PHIP PHOSPHO1 PIGC PIKFYVE PIP4K2A PITHD1 PITX1 PKD2 PKDCC PKM PKP2 PLAC9 PLAGL2 PLAT PLCD1 PLD3 PLEK PLEK2 PLEKHA7 PLEKHB2 PLK2 PLN PLP1 PNMA1 PNPLA8 PNRC1 POLE3 POLK POLR1D POLR2F POLR2J POM121 POPDC1 POPDC2 POPDC3 POU2F2 PPARGC1A PPIF PPIG PPP1CB PPP1R15A PPP1R1A PPP3CB PPP4R3A PRAF2 PRDX1 PRDX2 PRDX4 PRKAA2 PRKG1 PRPF40A PRPF6 PRRC2B PRRC2C PRRX1 PRRX2 PRSS23 PRXL2A PSMA4 PSMC6 PSMD8 PTBP1 PTDSS1 PTGIS PTN PTP4A2 PUM2 PXDC1 PXDN QKI R3HDM2 R3HDM4 RAB10 RAB22A RAB31 RAB34 RAB5A RAB7A RAB8A RABAC1 RAD23A RAD23B RALBP1 RALGAPA2 RALGPS2 RAMP2 RAP2B RARB RASL11B RBM15B RBM20 RBM22 RBM24 RBM38 RBP1 RCAN2 RCN2 RECK RELN RER1 RERE RESF1 RFC1 RFK RFX1 RGCC RGS10 RGS3 RGS6 RHAG RHOB RHOC RHOJ RIPK1 RLIM RNASE1 RND3 RNF10 RNF169 RNF2 RNF213 ROBO1 RP9 RPN1 RRAD RRAGD RSF1 RSPO3 RSPRY1 RSRP1 RTF1 RUNX1T1 RUVBL1 RXRA RYR2 S100A10 S100A11 S100A6 SAFB SALL1 SARAF SASH1 SAT1 SAV1 SCAF8 SCRN1 SEC14L1 SEC24D SEC61A1 SECISBP2 SELENBP1 SELENOM SELENOW SEMA3A SEMA3D SEMA7A SENP5 SEPTIN2 SEPTIN6 SERF2 SERINC2 SERP1 SERPING1 SERTAD2 SETD5 SF3B1 SF3B2 SF3B4 SF3B5 SFPQ SFRP1 SFXN3 SGK1 SGMS1 SH3BGR SH3BGRL SH3BGRL2 SH3BGRL3 SH3GL1 SHC1 SHISA5 SHOC2 SIK2 SKIL SLC10A3 SLC1A3 SLC1A5 SLC22A17 SLC25A1 SLC25A37 SLC25A39 SLC25A4 SLC25A5 SLC2A1 SLC30A10 SLC38A2 SLC38A5 SLC39A8 SLC3A2 SLC44A2 SLC48A1 SLC4A1 SLC5A1 SLC7A5 SLC8A1 SLN SMAD6 SMARCC1 SMIM1 SMIM14 SMIM29 SMPX SMTNL2 SMYD1 SNAP29 SNCA SND1 SNF8 SNRNP200 SNRPF SNTA1 SNW1 SNX22 SOD1 SORBS2 SOX4 SOX8 SPARC SPATS2 SPCS3 SPECC1 SPIN1 SPN SPP1 SPTA1 SPTB SPTLC2 SRP72 SRPX SRSF5 SRSF6 SRSF7 SRSF8 SS18 SSBP3 SSR2 SSR4 SSX2IP ST6GAL2 STAT3 STAT4 STAT5B STK11 STK17A STK24 STK39 STON2 STRA6 STRADB STX10 STXBP3 SULT1E1 SYAP1 SYNPO SYNPO2 SYNPO2L TAF11 TAF7 TAGLN2 TAL1 TALDO1 TANC2 TARS1 TBC1D15 TBC1D17 TBC1D20 TBC1D22A TBL1XR1 TCEA3 TCEAL8 TCF12 TCF3 TCF7L1 TCP1 TCP11L2 TDP2 TECRL TENT5C TERF2IP TESC TET2 TEX10 TF TFE3 TGFB1 TGFBI TGM2 THBS1 TIMP1 TINAGL1 TIPARP TKT TLCD4 TLN1 TMBIM1 TMBIM6 TMC6 TMED9 TMEM163 TMEM167B TMEM248 TMEM59 TMEM71 TMT1A TMX4 TNIP1 TNNC1 TNNI1 TNNI3 TNNT2 TNS1 TOP1 TOP2A TOPBP1 TP53BP2 TP53I3 TPD52L2 TPI1 TPM1 TPM4 TRAK2 TRIB2 TRIM33 TRIM55 TRIM58 TRIM63 TRIO TRIP6 TRO TRPM7 TRPS1 TSC22D1 TSHZ2 TSKU TSPAN14 TSPAN17 TSPAN5 TSPO TTC28 TTLL12 TTN TUBA1A TUBA4A TUBB1 TUBB6 TUT7 TWIST1 TXLNA TXN TXNIP U2AF2 UBA1 UBAC1 UBALD2 UBB UBC UBE2A UBE2B UBE2E3 UBE2H UBE2Q1 UBE2Z UBE3C UBFD1 UBN2 UBQLN1 UBTF UBXN7 UCHL1 UCP2 UFM1 UGCG UGP2 UHMK1 ULK1 UNC45A UNC45B UNC5B UPF1 UQCRH USF3 USP10 USP12 USP28 USP32 UTP3 UXT VASH2 VASP VAT1 VDAC2 VEGFA VHL VIM VPS25 VPS4A VPS72 WASF2 WBP1L WDFY1 WDR33 WDR41 WIPF2 XIAP XIRP1 XK XPOT YBX1 YOD1 YPEL3 YPEL4 YWHAB YWHAH YY1 ZBTB44 ZBTB7A ZCCHC8 ZDHHC3 ZFAND5 ZFAND6 ZFP36L1 ZFPM1 ZNF207 ZNF273 ZNF302 ZNF423 ZNF451 ZNF496 ZNF518B ZNF579 ZNF652 ZNF703 ZNF717 ZNF740 ZNF84 ZNF91 ZNFX1 ZW10

Column: pgen.1010777.s011.xlsx-in-gene
Caption: DEGs in the combined CS16/19 cushion/valve cluster.Genes are ordered from highest (most differentially expressed) to lowest.(XLSX)  Click here for additional data file
Genes (1248): ABAT ABCA1 ABCA8 ABCB10 ACAP2 ACLY ACSM3 ACTA2 ACTB ACTC1 ACTG1 ACTG2 ACTN1 ACTN2 ACTR2 ADARB1 ADD2 ADH5 ADIPOR1 ADPRHL1 AEBP1 AFAP1 AFF1 AGL AGO2 AGTPBP1 AHDC1 AHSP AKAP6 AKR1A1 ALAD ALAS2 ALKBH7 ALPK2 AMD1 AMOTL1 AMPD2 ANGPTL2 ANK1 ANK2 ANKIB1 ANKRD1 ANKRD9 ANTKMT ANTXR1 ANXA1 ANXA2 ANXA5 ANXA6 AP1M1 APBB2 APH1A APLNR APLP2 APOBEC2 APOBEC3C APOE APP AR ARFGAP1 ARGLU1 ARHGEF40 ARID3A ARID5A ARID5B ARL3 ASPN ASPSCR1 ATAD2 ATOH8 ATOX1 ATP10D ATP13A2 ATP1A1 ATP1B1 ATP2A2 ATP5F1A ATP5F1B ATP5F1C ATP5MC1 ATP5MC3 ATP5PD ATP5PF B3GNT5 B4GALNT4 BAD BAG1 BAG3 BAMBI BASP1 BBLN BCL11A BCL6B BCL7C BEX3 BGN BHLHE40 BICC1 BIN1 BIRC2 BLVRB BMF BMP1 BMP4 BMP5 BMP7 BMPR2 BNIP3 BOLA3 BPGM BST2 BZW2 C11orf24 C11orf96 C12orf57 C14orf132 C1QTNF1 C1RL C1orf122 C1orf21 C5orf22 C7 C9orf78 CACNA1G CAD CALD1 CALU CANT1 CAP2 CAPG CAPN2 CAPN5 CAPNS1 CAPRIN1 CAVIN1 CBX1 CBX6 CBX8 CCDC141 CCDC69 CCDC80 CCDC88A CCN1 CCN2 CCN3 CCND1 CCNL2 CD14 CD200 CD248 CD2AP CD2BP2 CD74 CD81 CDC37 CDC73 CDH11 CDK6 CDKN2D CDO1 CENPB CENPF CERCAM CERK CETN2 CFL1 CFL2 CHCHD3 CHLSN CHMP7 CHPF CHPF2 CHPT1 CHSY1 CIB1 CIRBP CISD1 CITED2 CKAP4 CKM CKMT2 CLDN5 CLIP3 CLMP CLTA CLTC CLU CMC2 CMTM6 CMYA5 CNIH2 CNKSR3 CNN2 CNN3 CNPY2 COBL COL14A1 COL1A1 COL1A2 COL2A1 COL3A1 COL5A1 COL5A2 COL6A1 COL6A2 COL6A3 COL6A6 COL9A2 COL9A3 COLEC12 COLGALT2 COMMD3 COMMD6 COP1 COPA COPB2 COPE COPS9 COPZ2 CORIN COX6A2 COX6B1 COX7B COX8A CPD CPE CPEB4 CPNE1 CPOX CPVL CPXM1 CRABP2 CREB3 CREB3L2 CRIP2 CRMP1 CRTAP CRYAB CSK CSRP2 CSRP3 CST3 CTBP1 CTNNAL1 CTNNB1 CTSE CTSK CTXN1 CUL5 CWC22 CXCL12 CYB5R1 CYB5R2 CYBA CYC1 CYCS CYFIP2 CYP27A1 CYTH3 CYYR1 DAB2 DACT1 DACT3 DAP DAPK1 DBN1 DCAF12 DCAF7 DCHS1 DCLK1 DCTD DCTN5 DDA1 DDI2 DDX5 DEK DEPDC1 DES DHFR DHX57 DIPK2A DMTN DNAJA4 DNAJC15 DNAJC19 DNAJC21 DOCK7 DOK4 DPY19L3 DPYSL3 DSE DSP DUSP3 DYM DYNC2H1 DYNLL1 DYNLL2 DYNLRB1 DZIP1 EBF3 EBF4 EDF1 EDIL3 EDNRA EEF1A2 EFEMP2 EFNA5 EFNB2 EFR3B EGFL7 EGR1 EHD2 EIF1B EIF2AK1 EIF3L EIF4G2 ELK3 ELMOD2 ELN ELOF1 ELOVL5 EMCN EMILIN1 EMP3 ENAH ENC1 ENG ENO1 ENO3 ENTREP1 EPB41 EPB42 EPHA3 EPHA7 EPHB4 ERBB3 ERGIC2 ERGIC3 ERH ESPN EVA1B EXT1 EZR FABP3 FAM110B FAM114A1 FAM81A FAM89B FARP1 FASTKD1 FAT4 FAU FBLN1 FBLN2 FBLN5 FBN1 FBRS FBXO32 FCGRT FGF12 FGF13 FGFR1 FGFR2 FH FHIP1B FHL1 FHL2 FHL3 FILIP1L FKBP10 FKBP1A FKBP3 FLNA FLNB FLRT2 FMNL3 FMOD FN1 FNDC3A FNDC5 FOS FOSB FOSL2 FOXC1 FOXO4 FOXP1 FOXP2 FOXP4 FREM2 FRMD3 FRMD6 FSCN1 FSTL1 FTH1 FTSJ3 FUT8 FXYD5 FZD1 FZD2 GAB1 GADD45A GADD45B GADD45GIP1 GAK GALNT1 GAN GAPDH GAS1 GAS2 GAS7 GATA1 GATA2 GATA3 GATA5 GATA6 GATAD2A GBP4 GCLM GDF11 GDF15 GDF6 GDI1 GFRA1 GGT7 GKAP1 GLI3 GLIPR1 GLIPR2 GLRX5 GLT8D2 GNAI3 GNAQ GNB1 GNB2 GNG11 GNG12 GNS GOLGA8B GOLM1 GOT1 GPC3 GPC6 GPI GPR153 GPR158 GPR161 GPR85 GPX8 GRINA GSK3B GSTP1 GSTZ1 GTF3A GUCY1A2 GYG1 GYPA GYPB GYPC H1-10 H2AJ H3-3B HACD3 HAND2 HAPLN1 HAS2 HBA1 HBA2 HBG2 HBM HBQ1 HBZ HDGFL3 HECA HEMGN HES4 HEYL HIP1 HK1 HMGA1 HMGA2 HMGB2 HNRNPA0 HNRNPA1 HOMER3 HOXB3 HP1BP3 HRH2 HSPA2 HSPA9 HSPB2 HSPB3 HSPB7 HSPD1 HTRA1 ID1 ID2 ID4 IDH3A IER2 IFI35 IFI6 IFITM2 IFITM3 IFT54 IGFBP3 IGFBP4 IGFBP6 IGFBP7 IGLON5 IL11RA ILF2 ILRUN INHBA INKA1 INPP4B INPP5A INPPL1 IRF2BP2 IRX4 ISG15 ISLR ITGA1 ITGA9 ITGB1BP2 ITGB5 ITM2B ITM2C ITPKB ITPR1 ITPRIPL2 IVNS1ABP JUN JUNB JUND JUP KAT2B KCNE4 KCNH2 KCNH7 KCTD12 KDELR1 KDM5B KIF20B KIRREL1 KLF1 KLF2 KLHL24 KRT10 KRT19 KTN1 LAMA2 LAMB1 LAMTOR1 LAPTM4A LAPTM5 LARP1 LARP4 LARP6 LDB3 LDHA LDLRAD4 LDOC1 LEFTY2 LETMD1 LGALS1 LGALS3 LGALS9 LGR4 LIMA1 LIMCH1 LIMD2 LIMK1 LITAF LMCD1 LMO4 LMO7 LMOD2 LOX LOXL1 LOXL2 LRATD2 LRP1 LRRC10 LRRC17 LRRC32 LRRC4B LSAMP LSM7 LSM8 LTBP1 LTBP3 LTBP4 LYPLA1 MAF MAGED1 MAGED2 MAGEH1 MAGI2 MAP1A MAP1B MAP1LC3A MAP3K1 MAP3K20 MAP7D1 MAPK1IP1L MARCKS MARCKSL1 MASP1 MAST2 MATN2 MB MCU MDFI MDH1 MDH2 MDK MECOM MEIS2 METAP1 MEX3D MFAP2 MFAP3L MFAP4 MGP MICAL1 MIDN MIS18A MITF MLF1 MLLT1 MMP14 MMP16 MMP2 MN1 MOB1B MOB3A MORF4L2 MOV10 MOXD1 MPC2 MRPS2 MSANTD2 MSN MSRB2 MT-ATP6 MT-ATP8 MT-CO1 MT-CO2 MT-CYB MT-ND1 MT-ND2 MT-ND3 MT-ND4 MT-ND4L MT-ND5 MT-ND6 MT1E MT1F MT1G MT1H MT2A MT3 MTURN MTUS1 MTUS2 MVB12A MXI1 MXRA5 MXRA8 MYADM MYBPC3 MYCBP2 MYDGF MYH10 MYH6 MYH7 MYH7B MYH9 MYL12B MYL2 MYL3 MYL4 MYL6 MYL7 MYL9 MYLK3 MYO18B MYO1B MYOCD MYOM1 MYOZ2 MYRF MZT2B NAA38 NAGK NAV1 NCAM1 NDN NDUFA8 NDUFB1 NDUFS6 NEBL NECAP2 NEK7 NELFB NELL2 NENF NEO1 NFATC1 NFE2 NFIA NFIB NFIC NFIX NHLRC2 NHSL3 NICOL1 NIPA2 NIPSNAP1 NIPSNAP2 NISCH NKD1 NKTR NKX2-5 NLRP1 NMT2 NNT NOPCHAP1 NOTCH1 NOTCH2 NOTCH3 NPPA NPPB NRBP1 NRCAM NRK NRP2 NSD2 NSG1 NTRK2 NTS NUAK1 NUDT4 NUMBL NXN NYNRIN OCIAD2 OGN OLFML3 OPTN ORAI2 OSBP2 OSBPL10 P3H1 P3H3 P3H4 PACS1 PACS2 PAIP2B PAK1 PALS1 PAPOLA PAPSS1 PARK7 PARM1 PARVA PATZ1 PBX1 PBX3 PCDHB10 PCED1A PCGF5 PCOLCE PDE3A PDGFRA PDGFRB PDHA1 PDIA3 PDIA4 PDK1 PDLIM1 PDLIM2 PDLIM3 PDLIM5 PDLIM7 PDXK PEG10 PENK PERP PFKP PFN2 PGAP1 PGLS PGRMC1 PHF14 PHIP PIK3CA PIM1 PITX1 PKD2 PKDCC PKIA PKM PKP2 PLAC9 PLAT PLCE1 PLD2 PLD3 PLEKHA7 PLEKHG2 PLK2 PLN PLOD1 PLP1 PLPPR2 PLXDC1 PMEPA1 POGLUT2 POGZ POLR2F POLR2G POPDC1 POPDC2 POPDC3 POSTN POU2F2 PPARGC1A PPFIBP1 PPIF PPP1CB PPP1R12B PPP1R14A PPP1R14C PPP1R1A PPP4C PQBP1 PRAF2 PRDM6 PRDX2 PRDX4 PRICKLE1 PRICKLE2 PRKAA2 PRKAG2 PRKD1 PRKG1 PROX1 PRR11 PRRX1 PRRX2 PRSS23 PRXL2A PSD3 PSMA4 PSMD8 PTBP1 PTGIS PTK7 PTMS PTN PTTG1 PXDC1 PXDN PYCARD QKI RAB1A RAB31 RAB34 RAB38 RAB8B RABAC1 RAD23A RAI14 RAMP2 RAP1GAP RARB RARG RARS1 RASL11B RBM15B RBM20 RBM22 RBM24 RBM26 RBM38 RBM43 RBM5 RBMS2 RBP1 RBPJ RCAN2 RCN2 RECK RER1 RERE RGL1 RGS3 RGS5 RHOC RHOJ RIN2 RIOK3 RLIM RMND5A RNASE1 RND3 RNF122 RNF130 RNF19A RNF2 RNF213 RNF7 ROBO1 RPL10 RPL10A RPL11 RPL13 RPL18 RPL19 RPL23 RPL26 RPL27 RPL27A RPL28 RPL30 RPL35A RPL36 RPL37 RPLP2 RPS11 RPS13 RPS14 RPS15A RPS19 RPS20 RPS21 RPS27A RPS29 RPS3 RPS4X RPS5 RRAD RRAGD RRAS RRBP1 RSF1 RSPO3 RTF1 RTL8C RYR2 S100A10 S100A11 S100A16 S1PR2 SASH1 SBK1 SCAND1 SCN5A SDC3 SDHA SEC22B SEC24D SEC61A1 SEC61B SELENOF SELENOM SEMA3D SEMA4C SEMA6A SEMA6C SEPHS1 SEPTIN6 SERF2 SERINC2 SERP1 SERPINF1 SERPING1 SETD5 SF3B2 SF3B4 SFPQ SFRP1 SFRP2 SGCD SGSH SH3BGR SH3BGRL SH3BGRL2 SH3PXD2A SHC1 SHISA4 SHISA5 SIAH2 SKI SKIL SKP1 SLC16A2 SLC22A17 SLC25A37 SLC25A39 SLC25A4 SLC25A5 SLC2A1 SLC2A8 SLC30A1 SLC30A10 SLC38A10 SLC39A13 SLC39A8 SLC44A1 SLC44A2 SLC4A1 SLC6A8 SLC8A1 SLFN5 SLIT3 SLMAP SLN SMAD6 SMAD7 SMAD9 SMARCA2 SMARCC1 SMIM5 SMOC2 SMPX SMTNL2 SMYD1 SNAI1 SNAI2 SNCA SND1 SNF8 SNRNP200 SNRNP70 SNRPD2 SNRPN SNTA1 SNX17 SNX22 SOD2 SORBS2 SORBS3 SOS2 SOX12 SOX4 SOX8 SOX9 SPARC SPATA6 SPATS2 SPATS2L SPCS3 SPECC1 SPIN1 SPN SPON2 SPP1 SPRY2 SPTA1 SPTAN1 SPTB SPTBN1 SRL SRPX SRSF5 SRSF6 SS18 SSR2 SSR4 SSX2IP ST6GAL2 STARD4 STAT4 STAT5A STK39 STRA6 STRADB STX10 STXBP1 STYX SULT1E1 SUPT20H SUPT6H SV2A SWI5 SYCE1L SYNCRIP SYNPO SYNPO2 SYNPO2L SYT11 TACC2 TAFA5 TAGLN TAGLN2 TANC2 TBC1D16 TBL1XR1 TCAP TCEA3 TCEAL5 TCEAL7 TCF12 TCF21 TCF3 TCF4 TCF7L1 TECRL TENT5C TES TEX10 TF TFRC TGFBI TGFBR1 TGM2 THAP2 THBS1 THBS2 THSD7A TIA1 TIMP1 TIMP2 TINAGL1 TIPARP TLCD4 TLL1 TMED2 TMED3 TMED9 TMEM109 TMEM14B TMEM14C TMEM163 TMEM214 TMEM216 TMEM263 TMEM45A TMEM59 TMEM71 TMOD1 TMSB10 TMSB4X TMTC2 TMTC4 TNNC1 TNNI1 TNNI3 TNNT2 TOP2B TPI1 TPM1 TPM2 TPM4 TRAK2 TRAPPC1 TRDN TRIB1 TRIB2 TRIM24 TRIM36 TRIM44 TRIM55 TRIM58 TRIM63 TRIO TRIP6 TRMT112 TRO TRPS1 TSC2 TSC22D1 TSKU TSPAN5 TSPO TTC28 TTC3 TTC33 TTLL7 TTN TTYH3 TUBA1A TWIST1 TWSG1 UBA1 UBA52 UBTF UBXN7 UCHL1 UGP2 ULK1 UNC119 UNC45A UNC45B UNC5B UQCRH USP11 USP2 USP28 USP53 UXS1 VASH2 VAT1 VCAN VDAC2 VIM VPS13B VPS25 WBP1L WDFY1 WDR25 WIPF1 WNK1 WNK2 WNT11 WSB1 WWTR1 XBP1 XIRP1 XK XPO6 YBX1 YBX3 YIF1A YTHDF3 YWHAB ZBTB17 ZBTB8A ZFAND6 ZFP36 ZFP36L1 ZFPM1 ZNF117 ZNF207 ZNF24 ZNF260 ZNF302 ZNF362 ZNF423 ZNF462 ZNF503 ZNF579 ZNF618 ZNF703 ZNF706 ZNF91
